Paper: PMC11056574 (part 2 of 3)
Source: Rummagene, which extracts columns of genes from supplementary tables. Genes are given as human symbols even where the study used another organism, and not in the table's order.

Column: Table_1.xlsx-Supplementary_S1-Unnamed_5
Genes (473): PLD3 RELN TPRG1 LRP1B FABP4 SLC29A4 C7 ERV3-1 AKR1C3 ICA1 PCID2 PPFIA4 IGF1R TRHDE ACTA1 CYP27A1 CYP26B1 SOX5 SLIT3 SNX33 ZNF117 OSR2 RETSAT VCP MRAP MLLT11 SCNN1B ATP9A ZNF521 MTARC1 TTPA ANO3 PODN FBLN5 CNKSR2 GFRA1 EFS NEK7 SLC24A3 OLFM1 PABPC5 RNF157 RASGRF2 GPC4 FAM177A1 CAMK1D EXOC4 STON1-GTF2A1L OSTN ITSN1 ABCC8 ASPH PGCKA1 FRMD1 PLPPR4 PFKFB1 FAM117B SYT1 DUSP4 SYBU PLEKHA1 TLCD5 PLIN1 SGK2 EIF5B NRAP ELMOD3 ANGPT1 GPD1 AKTIP NET1 ST6GALNAC6 STAB2 LBH ABHD14B CSRP3 TSKU CNR1 SLC7A10 MTCL3 PCSK5 GHR FAM228A CUL3 TF LMO3 DST APMAP SERPING1 ARHGEF28 CCNG2 FOXO1 CEBPA MYL12A MYPN KCTD16 DHDDS FAM184A STRN TMT1A MKX HSPA12A GPC1 NR2F1 PTPRF THRSP SAA1 FAM13A CDH10 GPX4 PAFAH1B1 ADH1B ARHGAP20 ADRA2A APOL6 SMAP1 PTPRS CDK15 DGAT2 MDFI ATXN10 PPP2R1B IL17RE AMPD1 KCND1 C8orf34 RSPO3 NTRK2 UBE3A ABCA1 GLP2R EVC SESTD1 ANG PON3 DHX32 CHI3L2 SLC26A7 CD302 CYB5R1 C1R IDUA CTTNBP2 TSPAN4 WBP4 EBF1 CDH20 DYNC2H1 CNTN1 STK32A GPA33 ADIPOQ IWS1 DYRK1A ACADL MMP28 REEP1 ACSF2 CFD RARRES2 CBLN3 FAT2 HSPB8 TCF7L2 KTN1 AKR1C2 EYA2 TACR1 GLYAT CADM3 APOL4 PDP2 AVPR1A CSNK2A1 AGTR1 ADH1A HCAR2 MYO18B MEGF6 EPHX1 MYOC BNIP3L TMEM132C PRR5 SCARA5 SNCG USP10 BOK GPC3 STRN3 FHL5 C3 ATXN7L1 CHRDL1 SCHIP1 CNTFR CDO1 PC TRHR SLC19A3 MCOLN3 CPA2 RAB3C AP1S2 PLAAT1 CTNND2 FZD4 GYS2 CUBN SNAP25 NR1H3 DCN CKMT1A AOC3 SYNE3 IP6K2 ADH1C MMRN1 AOC2 COL4A4 FBXW7 MLXIPL ADIRF SUDS3 PALM HCAR1 HEPACAM CA3 WASF3 TBL1Y SPARCL1 CAST SAMD4A HK1 LHCGR AGPAT2 PPP1R1B BMPER MYO5C STOX1 SCD ARHGAP5 EHBP1 C1RL MGLL ADAMTS19 GULP1 RNF212 SPATA9 ARHGEF12 TGFBR3 FAM89A CLIP3 ALDH1A1 ELOVL3 ESYT1 SCARB1 KANK4 CIDEC AURKA HACD2 ME1 ARL6IP1 TK2 PFKFB3 PECR ENPP3 DEFB132 RGS22 HSD17B11 CCL21 KLB ASB13 VKORC1L1 CYP4X1 CFL2 LGALS12 SYT15 MSRB3 GPT2 SNTG2 RHOU UNC45A TYSND1 ART4 PTGIS DNAH9 VIT ARHGAP6 SFMBT1 MAN1A1 EGFR TRARG1 MMP2 PYGL PTGER3 TFF3 AOX1 CDC42EP3 OR2A7 FGF10 ADH4 GPBAR1 SMPX UNC5C COLEC12 GAS1 DYRK2 CES1 WNT5A HHIP S100B GRAMD1B ABCB11 B3GALNT2 MYCBP2 FBLN2 SLC14A2 FEM1C MAP3K20 GK3 FAH OLFML3 COCH BHMT2 NWD2 CALB2 ASPNAT GGCX HCAR3 TSGA10 KCTD1 PLEKHG6 PRKAR2B ASB5 SLC22A3 KRT222 CHD7 DIO3 SHMT1 MEST EPB42 GRID2 DBX2 KCND2 IGDCC4 HDIP1 SLC25A6 ACSM5 EYS SYTL4 GYG2 WEE1 CPXM1 NHS CTNNAL1 STBD1 CACHD1 DTX1 SAA2 SPATA6 CSNK2A3 FGFR2 COL6A6 XPR1 CLDN11 YAF2 ACACA ARNT RNF115 INSIG1 AMDHD2 CRTAP KPNA4 LVRN PTCHD3 PSMD1 UCP1 NKD1 DOCK3 SFXN1 LRRIQ3 GPER1 UGT3A2 LEP BMP3 ANKEF1 STAT5A NMB ITGAV NNAT TIMM17A LRP12 C1S AIFM2 SERPINF1 OR2A4 PCDH19 FBXW11 RPS6KL1 PDGFRL IGFBP6 C5 ZFHX4 CLSTN2 CPA1 SAMTOR ARK2N LAMB3 TMEM37 GYG1 EZR TLE1 PLAAT5 TC2N ZBTB43 NELL2 RBP4 GRAMD2B CIDEA PDZRN4 CABLES1 ENTPD4 FFAR4 FAM168B ARHGEF5 GNAL JHY KIFC3 TBX18 GABRB2 DDR2 CNTNAP2 ABCC6 CYBRD1 TARS3 TNFSF12 ACVR1C MAN2B2 ATP11A MAP2K6 PCK1 RAB21 ECRG4 CSAD RET GSTO1 LRP1 DUSP8 SLC25A1 TNN XIRP2 GDPD5 AKT3 FBLN1 PNPLA3 MGST1 MAPK10 PPARG LIPE PPP2CA PDE3B C2CD2 GRIN2B CAVIN4 ASPA BANK1 SEMA4F FASN IDH1 RASGRP3 TMEM135 ADAM33

Column: Table_1.xlsx-Supplementary_S1-Unnamed_6
Genes (1524): GAS2L1 CFAP54 PLSCR4 C9orf153 ITGA7 SP140L HLA-DRB3 DZIP1 TSPAN8 ZNF584 DDX60L TENT5B PARD6G CNST FLT3LG NLRP1 LAMA5 APCDD1L CD3E ILRUN SYT7 IL1RN MARCKS PAPLN MADD CD226 ZNF730 TNFSF10 NBPF1 FKBP7 GZMK ADRB1 PALLD MTOR ARAP2 MID1 HECTD1 COL12A1 MYH10 BICC1 KCNT2 FST C6orf62 BACH2 ZNF618 DMPK AMD1 ABCB6 TMX4 FREM1 SYN2 RBMS3 SAMD3 CC2D2A HMOX2 OASL FCN1 TINAGL1 PRMT2 GBP4 SGO2 EFCAB13 MYH6 GBP3 MEOX1 SLC18A2 MTERF3 LPXN HECA TNFRSF10C LRP4 TMPRSS2 CPXM2 CTSK SOCS6 C3orf70 DDB2 CX3CL1 SPTB ZNF622 HLA-DPA1 CDH11 FOXP4 ANKRD29 BCAR1 TCP1 FAT3 AFAP1L2 ANKRD2 TCEAL7 CASS4 P2RY10 SLC17A4 SIGLEC11 JPH1 IFNLR1 ARHGEF10L CDK5RAP3 RASGRP1 MARK3 POPDC2 OOSP2 PCOLCE PVR KLC2 HSD17B14 TRIM6-TRIM34 SCUBE2 THY1 NOTCH2 FAP ZNF678 F2RL2 DTX4 PRUNE2 DPF1 N4BP2L1 JPH2 COL8A1 DDX19B CEACAM19 DOCK7 MANBA KCNJ12 CD3D BLID SYN1 TPGS2 GALNT5 DCAF5 NALF2 PPTC7 IGFBP7 UNC5B ZNF865 GNA14 AHNAK SERPINE2 EPHB3 SCN5A COL5A2 SLC7A6 ITPK1 PARP12 LSM12 SNCAIP ICOS SLC20A2 FOXP2 BRI3BP GSN CLMN TFEB TRAT1 SLC46A1 TECPR2 ATP1B1 VEZF1 AIMP2 CXCL10 CD38 PLAC8 ECM2 SNTB1 USP54 ITIH5 RAB4A KDR VIM NOL4 RIGI CD27 MDK PLXNB2 FRMD6 CIITA AK5 KCNK1 TMSB15B TUBG1 RNF10 KCTD13 SLC23A2 WDR17 CEP89 DENND10 STOX2 GPS2 SACK1B GAL3ST4 SELENOK HVCN1 UTS2B AGPAT3 TENT2 CHST6 SBSPON AKT1S1 SEMA3A KAT6B TPM1 TMPRSS4 ARHGAP31 NFKBID PPP2R5B OGFRL1 COLQ BTG4 APH1B DCHS1 MAF1 IL1B ARL6IP6 UBFD1 LPCAT3 SDCCAG8 DGCR2 NFIC CD22 E2F5 ZNF219 HOOK1 STK38L NBPF11 TMEM231 CHRAC1 CCDC15 LPAR4 TXK IL12B UBALD1 LRCH2 CHPT1 HPGDS LUM DYNC1I1 CRABP2 FAM107B TMEM119 PAN3 DCP2 XAF1 CAMTA2 FCER1A CEP170 DPYSL3 CD48 CFAP77 HTR2A ANKRD42 GBP5 TLR7 TRPS1 GRK3 CREBL2 TCF4 REP15 FAM78B BLNK LAGE3 JAG2 TGFBR1 WDR91 EMCN MFAP2 CCN2 AHCY CCL3L1 ITK P2RX7 GRB14 RAB3IP STRAP MATCAP2 RBM17 NKG7 CLU SYNE2 KEAP1 MFAP5 HHIPL1 SFRP4 LDOC1 ITPR2 CPE MPP3 EEIG2 ENPP2 FXYD3 XK ALDH1A2 SEMA3C DBNDD2 PHF14 UBE2L6 EDA PAQR7 CCNB1IP1 CHSY3 PWWP2B MTCL2 SULF1 HMGN1 CPSF4L CCSAP FAM114A1 COL6A2 ZNF366 FUNDC2 PCNT CFHR3 AFF3 P2RY13 LARP1 CETN2 ERMAP HRH4 ATG9A IRX4 CEP164 KLRF1 KCNC3 ISM1 SPA17 CRYGD RHOBTB2 SLN GLT8D2 ARRB1 SKP2 GXYLT2 PHF2 PMP2 APLF PGAP6 SLC9A9 NT5E PRSS35 CYP4B1 HELB ZNF624 MREG EGLN1 PCOLCE2 EDA2R CEP290 SGK3 MYOF CLPTM1 MYO1D TMEM255A CCDC88A INO80E ANKRD44 SIPA1L2 CCL8 ADPRH KIAA1755 PLCG2 TUBA1A DEPP1 SLC38A6 SYT11 PHF19 DAP PCBP4 PARP9 IDO1 PIAS4 NCF1 ERAL1 APOBEC3H FCGRT SCRG1 TPRN SLC5A4 KLRK1 GBP2 ARHGAP35 CCL13 SYT17 RGS4 PRICKLE2 PLCB1 KSR1 CLDN12 SAMD9L TMEM254 MID2 ACKR3 CRYAB HSF2 ITGAL MARVELD2 GPR141 NFATC2IP CYP4Z1 ACR SEPHS2 DYSF FBXO17 ZNF423 FLT4 SLC25A2 MTCH1 GSDMB BLTP3A CA5B KCNIP1 SMIM14 RAB23 BTN3A3 MAST2 PDGFD RAB2B ARHGAP25 IGHMBP2 GLYATL2 ZNF83 DPPA5 APLNR PARVB SNX30 THBS3 ABCF3 APOBEC3F CD96 SOX10 PDIA6 PARS2 CD8A ARL2BP CXCL14 IGLL5 SCARA3 TNMD UNC13B PLBD1 COLGALT2 TAPT1 CX3CR1 STX7 MOB3C GCAT RANBP3L ATL1 FMO1 PLXDC2 TRIM37 ADGRE3 KIF3C KCNK17 FOXJ2 SLIT2 B2M TRAF5 FAM107A HBB IRAG2 JMJD6 ASIC1 ST7 MAPK4 HLA-G TBC1D1 AMIGO2 SOX2 ADH6 CTHRC1 CCNQ ATP2A3 UBN1 GMDS CCDC85A STAMBPL1 IFIH1 MS4A2 CCNJL LLGL1 IFFO1 ZBTB18 CCL28 CXCL9 SAP30L FLT1 SLAMF7 EML4 SLFN13 RHBDL3 HERC2 KCNJ8 HLA-A FLRT2 TSPAN15 RASL11B TSHZ2 CNTRL SGCE PRKCZ KCNA3 CRISPLD1 GAB2 EMP2 POPDC1 CRHBP ICAM4 XG RHOF PDGFC MKNK2 LNX1 FBLN7 MRC2 PLA2R1 GJC1 BMP4 NCAM1 AKAP8L TESPA1 RNF213 ITGBL1 PRTFDC1 FLNC BLM PCDH1 RTL5 BGN RGS13 CPEB1 MX2 TRIL ICMT PLD2 SLC16A2 CEP126 TOB2 CCDC170 IL33 RERG KCTD7 TBC1D8B PPM1E OAS1 GALNT10 PRF1 SLC22A2 MEF2D LEPR NMNAT2 BFSP1 CCDC14 MOSPD2 CD200 COL16A1 HLA-E MRPL55 LEF1 TIMM44 CNTLN MYLIP POGLUT3 ATP1B4 TUBA3D LYST MRAP2 MRPL4 HEXA IFI6 GZMB ZNF850 UMODL1 HMGN2 HERPUD2 MRAS NPY1R PARP15 TLE6 OCRL PMS1 TCFL5 PLK4 HTR2B H3-3A DOK4 DSC2 DRC9 HLA-DQA1 CUTC GNMT GALNT7 TNFSF13B SLC25A18 DENND4B IL2RG TMEM147 TIMM29 RECK NBPF15 MRPL27 ZNF391 PPP5C TCTN1 RAMP1 RNF31 ZRANB3 IRF1 TRAPPC3 AIM2 IRF9 CREB3L2 DDAH2 FABP7 NECTIN1 CASZ1 ZC3HAV1L ELAVL3 ENO2 TM7SF3 MAP7D3 HMGN5 BROX TEAD1 PREX2 GNA11 OSBPL10 MX1 SPARC MXRA8 TVP23A CAMK4 RGP1 CPT1C RBM43 ARAF SLC2A8 GBA2 FEM1A SHFL FAM111A DNM1 APBA3 IL12RB2 OR9A4 CHD3 HGF CES2 MTMR14 INSYN1 SPATA18 LIF EIF1 NPTX2 C19orf47 CPQ ROBO1 DGKI POPDC3 HDGF PUF60 PCDHB16 PCDH18 MGP SLC41A3 NRP2 FBRSL1 ACOXL TADA2B MAVS PSMB9 COL14A1 KLRC4 C1QTNF7 COL3A1 PENK SLC4A8 FGL2 KPNA5 BST1 ANXA3 COL15A1 CD83 MN1 CD1C GEM RTL8A FCHSD1 APOB ITGB7 AGPAT4 STARD7 SIDT2 MYBL1 NCKAP1 FIG4 ERAP2 KPNA6 ANP32B PPP3R1 AKNA MTMR10 SHE DNAJC16 OLFML1 CNKSR1 ENC1 OAS3 NLGN3 CERK UBE2T IGSF10 TRERF1 HMCN1 EPHA3 OPA3 GALNT12 SKAP1 PKD2 ADGRA2 URM1 SLC24A1 PDCD1LG2 MAGED2 GABPB2 SLC16A4 EVI5L MXRA5 ID1 NGF LRRK2 BCL2L13 GDAP1 CTSW CABLES2 PLAT C6orf47 EFEMP1 SGIP1 CDC26 GPAT2 LRRFIP2 RTL8B ADGRF5 PRR23C SRF SEMA3D LTBP3 HLA-B TNS3 TMEM127 RAPGEF1 UBE3C CAPN5 GTF3C5 ECHDC3 SETD6 MYLK TMEM91 BCL2L1 AMOT TIMP2 ABCD4 RHOD PPIL4 CAPRIN1 WDR13 CTNNA1 IRAG1 TSPYL5 VRTN RERE RGL1 SYCP3 NOX4 TWIST1 ELAPOR2 PHYHD1 TUBB4B OGN LTBP2 CCDC80 LURAP1L EIF2AK2 NT5DC2 SPECC1 MCF2L DNAH1 LCA5 LRRN4CL LSM14B FFAR3 FUT4 STAT4 FCRLB HLA-C TNFAIP3 TUBA4A CERCAM FHIP1A ANKRD36B YY1AP1 TMEM260 IGF1 GDF10 NDFIP2 TPPP3 PPP1R11 CCDC68 CERS6 HLA-F KCNS3 OR51G1 SVEP1 HEPHL1 NKX2-5 RHNO1 TM2D3 CCR4 HNMT INTS11 TAF3 PLAGL1 BCL7B TTC38 YEATS2 IL16 SH2D1A PFKL MATN2 ZMIZ2 PCNX2 SHISA9 FCMR SCAF11 PPFIA1 LRRC17 OSBPL11 VPS4A LOX SLC6A8 JUN MAF CPAMD8 TOR1AIP1 PRKAR2A PLEKHM2 F2R RESF1 HACD3 ECPAS NBPF9 AEBP1 IPCEF1 ST6GAL2 TMEM98 MSTN MED24 CHRNE HS6ST1 ZNF174 CHRNA5 ASCL4 TIMM50 CHRNA9 FUT8 SLC1A1 ZNF784 CCDC191 IFI44L C9orf57 CD247 CTSG RPS6KA2 SPTSSB CLEC4A IQCJ GPM6A VWA5A MCOLN2 EPB41L1 LETM1 PTPN13 KCNB1 DOCK4 RNF17 KCND3 HLA-DQB2 ZDHHC23 LFNG STAT2 LTBP1 OLR1 CDK16 DRC11 GIPC3 DRG1 PSME4 PPP2R5A TBC1D9 CFHR1 MAST3 IFI44 ADCY9 YBX1 TNXB PRDM1 FADS2 TPO FGFRL1 ANXA4 SNF8 MYO1E ENTPD1 ZEB2 ING1 IFIT3 AGRN KCNE4 JCHAIN KCNN3 ADAM30 CACFD1 KCMF1 ZNF57 RSAD2 CDC50B FNDC1 FAM156A SPRED1 CFH RORA THSD7A EPB41L2 LSP1 SLC26A11 CASP1 PORCN FSCN1 GASK1B KCNMA1 METAP1 CCL4L1 C2orf15 GLI3 FZD2 BMP6 TRAF3IP3 PIM3 DLG3 SCAI MIS18BP1 ACAP2 GSK3A MARK2 RBM38 KLF8 HLA-DOA AZGP1 FASTKD4 TRIM25 REL TNFSF8 PTGFR ADCYAP1 NLRC5 CBLB IL2RB SLC16A12 PPP1CC WDR11 IRF4 HLA-DPB1 TRANK1 SERINC5 TAF8 CTCFL COA6 OXER1 DPEP2 OSBPL7 NKX2-6 TRIP10 CASQ1 CLEC2D UCHL1 SPRR2E DNAH3 BBS9 AQP3 SOD3 TTLL7 STIMATE PODXL2 TRPM3 CAPN6 GPR174 IL17RB ADORA2B LRRCC1 ZC3H12B IFT52 UBAP2 IGK SGSH DUS1L C1QTNF2 BAG1 TSPAN11 F10 PIEZO2 BOC CRIP1 OTUD7B CEMIP BST2 TTC39B PACSIN2 LARGE1 PTPRA MMP16 GFRA2 FANCL KLHL4 APOBEC3D ZNRF3 GPC6 GALNT17 SCN9A CLEC1A EPAS1 COL5A1 MAPKAP1 NPLOC4 ACCS PPP1R15A CCDC184 SIPA1L1 CHST7 BBS7 CPLX4 ADAMTSL1 SYTL2 CMC2 DVL1 PPP3CC TAFA2 MCM6 ZSWIM3 FASTKD5 ATG4D ALS2CL SLC52A3 CD40LG SCGN ZGPAT ARHGAP15 PPP2R2B CYTIP TSPAN17 HSF1 RUNX2 DESI1 RAD51B SDC2 ANO10 LYRM1 GATA2 FBXO34 TMEM14A EEF1A2 NUDT4B MTRF1L PLEKHH1 HPS3 COMP RUFY3 ARRDC3 NTM SPATA6L KYAT1 PARP8 RETREG3 IFIT2 FMOD NR1H2 TMEM177 VCAM1 NR3C1 TMEM218 QPCT TUBA3E CDIP1 HAPLN1 SLFN5 ZNF764 LRRC34 RASA3 LMOD1 CASP12 NDUFS5 CEPT1 RASA2 TNFAIP2 MOXD1 SAMD9 FMNL3 C1QTNF3 TGFB3 ABCG2 MDFIC COL1A2 SPHK2 SESN3 LTBP4 BDKRB1 TRAF1 MRPS12 NRG1 DYNC2LI1 LCN6 TRIM22 ANO2 SCN10A WNK1 NEK11 NBPF10 IKZF3 MAP3K6 CYP7B1 ISLR KLRB1 HTRA4 NEURL4 CACNA1H FGF22 VEGFC C12orf75 TSPAN6 CECR2 HIF3A TNFSF18 RHOH FIBIN PPP1R12A PTN MAP3K12 ABRAXAS1 RNASEL SLAMF6 HLA-DQA2 FSTL5 SLC9B1 GALNT15 ETNPPL SLC66A3 FRZB MOCS1 CD74 TARP SORL1 HTRA1 STON2 TET2 HSPB7 PTPRG HLA-DMA CD69 MGARP NTRK3 UBA7 GSTM5 CXCL11 NLRP3 CD163L1 DYRK3 SPEG PCED1B TMEM108 GLI2 RPGRIP1L HAAO INKA2 ARHGEF3 TRIP6 ERP27 DNM2 KLHL26 HLA-DRB4 CSDC2 DOCK9 GYPE ANGPTL7 RASL10B KRABD4 RBPMS2 GBF1 FBXL18 CASTOR2 TLE4 NHSL2 NAALADL2 RBBP9 LGI1 SCLY SRD5A1 LYRM4 ADIPOR1 PPP1R12C TAGAP GZMA ZNF365 CFI ALAS2 SCAP SYNE1 GPX8 YJU2B PIK3R3 STRBP SETBP1 COLEC11 PRRC1 ADGRD1 ITGB6 CAPN3 TPST1 BHLHE41 NKX3-1 BTN3A1 RNASET2 EXTL3 CCDC3 KLHL41 CD3G LCN10 RXRA PI16 TBC1D2B TEAD2 LGI3 THEMIS VPS13D EPN1 FEN1 RABGGTA ST3GAL1 FAM20B TBC1D12 NSMCE1 TTLL3 HLA-DMB ESRRA HFE PIWIL4 CADPS2 GLYR1 CBX4 C1orf54 TMTC1 GPR171 TRMU SLC2A10 FAIM RAF1 NAAA CXCL12 TEX9 POLH MT-ND6 EEF1AKMT3 CEP78 COL1A1 CASKIN2 CLEC4F EOMES RTRAF SCLT1 VGLL4 TOP6BL SMOC2 CDH23 PNMT CACNB4 ZBTB16 TAF1 RAD1 GNLY SEMA6A BCHE SIMC1 USP18 YIPF7 KLF15 KLHL3 RNF167 IFT20 MFAP4 PARP14 KDELR3 SLC12A4 COPS3 FRS2 CMPK2 PLXDC1 SOX18 CILP SERTAD4 MLF2 OAS2 FCN3 PLCD4 CASK ENPP1 PLXNB1 SELP CMA1 GBP1 ADAMTS10 SERF1A NUP210 POSTN DHX58 RNF41 EVL LRRC70 ITGB4 CCL4 PSMD8 C4orf33 DACT1 TOR4A PHLDA1 MAGEB1 ALDH8A1 PLCXD3 C19orf12 DHX30 LAMA4 LAMP5 CD2 IFT25 IL7R PRRT2 MCPH1 DKK2 MPST RAI2 TMOD2 GLB1L MTMR11 ADAM9 PSKH1 DPT CP FBN1 TLR3 MRPS23 ATOH8 TTC3 RARG LGALS8 APBB2 LPAR3 CXCR4 GOLM2 GARIN2 GPX3 KIT SMAD6 ANXA2R HLA-DRA CNTN4 TANC2 VCL APOBEC3G KIAA1671 ABI3BP DUOX1 IL17RD PNMA2 PPP1R3F SNRNP48 ZFP90 CCL3 DOHH C1orf105 CYSLTR1 NR2F6 TAF6 PRKD1 MYRIP FRMD4B ITGA8 CLPP PRKCQ LHFPL6 MAS1L LOXL1 SLC29A2 COBL AASS FXR2 DNASE1L3 SH3YL1 CCDC7 DDX60 ZNF682 SYPL2 TUBAL3 SSC5D MAPKAPK2 JAK1 PRDX6 BTN2A2 H1-0 BNC2 PLS3 MRPS2 SLC1A7 NREP EXT1 ASPN SLC10A7 PRKRA GNG2 CCL5 PYHIN1 MSH5 CCDC102B FIZ1 STAT1 EMC6 PELI2 LIMA1 ACTR1A IL34 THBS4 ANTXR1 MME DSEL OMD NCOA3 TBX3 WSB1 SNN LAMA3 PUSL1 IGFBP5 PDE5A COX7A1 MYH11 PRR5L P2RY2 HTR4 SH3BGRL TRPM7 EPSTI1 APBB1 TMEM201 JAML CATSPERE MAML3 BEND7 COL24A1 SCG2 NRIP3 CREB5 TP53INP2 ASAP2 SLC38A1 TCTN2 FYN BAP1 FERMT1 INTS6L HYLS1 ZNF135 SFRP2 PATL2 GORASP1 ICOSLG SPAG11B NBPF14 SEL1L3 SLFN12L NAGK PDE7A CD1E MON2 MPV17L2 KDM5B INMT PSMB8 KIAA1549 ZNF480 CMTM8 PRDM11 NPPA NRK SUN2 SLITRK4 STARD5 DIPK2A KCNJ11 NMRK2 USP2 RYR3 SHISA3 OAT NBN FLAD1 PLEKHH2 CTLA4 NRN1 MAML2 ADAR SLCO3A1 JADE3 SPATA2 ANGPTL5 SEC14L1 SGPP2 FBLIM1 PNMA1 ARHGAP28

Column: Table_1.xlsx-Supplementary_S1-Unnamed_8
Genes (1957): LCP2 KRTAP5-5 MC5R TMEM179B SLMAP H2AC16 SRL CCR1 LCE1B TENT5A CARD16 TTK ANKRD20A1 F11R CORO2A KIF15 CNRIP1 GCSAML LAP3 SLC4A10 TMOD4 STX19 BCL2A1 LDHAL6A HRG ZYG11B MYOCD EVI2B DDX24 FTL SNX2 ZBTB47 TPX2 CKAP2L RAB6C FGD2 CDKL5 ENTPD2 CD160 NCAPH OR2J1 RAET1E RPL3L NFAM1 NDUFB4 PKD1 MBOAT7 SLC24A2 CCNE2 PDXK GFRAL MKI67 GPR82 KLHL34 ITGAX CD80 CCDC18 DENND5B PIRT KCNJ16 AWAT2 CRIP3 TBX20 ENTREP1 MYO1G OR5B12 KIAA0930 ITSN2 PEPD PTPRR GBX1 ARG1 BIN2 EBI3 HSD17B6 MCOLN1 OR6C2 PRKD3 HYAL4 MMP9 NDUFA12 TMOD1 CLIC5 SGCA OSTF1 RMND5A NCAPD2 SLC9A2 EFHB DLK2 GDF3 TOX3 ADGRG3 NEXN ORC6 MERTK CSF3R NES RAP2B HOMER2 SCN8A CTSB ZNF189 PRR11 IFNAR2 VAV3 STEAP1 PTPRJ FGR PILRA UPK3B KCNJ15 LGALS9 RFFL ANXA1 KMO ARHGAP4 CR1L COL6A1 SMAP2 ADGRL2 TM4SF19 BIN1 RAD51 ATP7B GPR12 TMEM60 RNF13 TMEM204 DNAH11 CST3 CDKN3 SCIMP SERPINB13 CDH17 OR8B3 LITAF GNAQ PGA4 RDH16 SFXN3 HAUS1 RBP7 RXFP1 ALKBH1 GSDMA PBK HP ADCY6 KIF21A MICAL1 CAMK2D POC1B FANCD2 SUSD2 FGFR3 OR13D1 SHC3 CENPE MTRFR BRCA2 MS4A7 DNM1L LMF2 KLHL5 IL31RA SLAMF9 PDHA1 KRABD3 CTAGE4 SRGAP2B P2RY12 TAT TRIM14 TMEM26 CDCP1 LRGUK IMPA1 H4C11 ITIH3 RASGRF1 LILRB3 CFAP52 IFI27 ZP4 CAVIN3 IGF2BP1 HSD3B7 SEMA4A C3AR1 KRTAP19-8 ZMYND15 SUGT1 DTNA RAB11B HAVCR2 LHX1 CD300LB NPR1 DIPK1A MTCL1 HOXD8 FMN2 STK32B EFCC1 ASB18 PFDN5 ESYT2 CCNB1 NANOGP8 TNFAIP8 PSMA1 MPEG1 ADAMTS5 OR2G3 SLC2A9 RAG2 HRC RTN1 TAS2R7 LYZ RASGEF1B MCM5 IBTK AADAC ANAPC13 C6orf58 CSF2RA RAD51AP1 LMO7 ADGRE1 IRAK3 HCN3 ZBTB38 PLEKHA7 MAGI1 SECTM1 MNDA CFAP46 MILR1 CMYA5 RBPJ H2BC15 BUB1 ENKD1 SCEL EEFSEC PMEL ST8SIA1 AIF1 CTSZ NCOA7 MYH7 PCK2 HOXC6 WDR76 JRK ZNF185 PRKCB CCL23 PKD1L1 ZNF707 APOL3 LILRA3 ABHD15 WHRN SRD5A3 PTBP3 CRTAC1 APOL5 HIGD2B POLE2 CLDN4 TLR6 HAL NSUN7 GRN TACC1 MYOM1 DEPDC7 MYO1F ALDOB ACSS3 RFNG CENPU RBM24 USP46 VOPP1 TFEC PLAAT4 PAQR9 DPP10 KCNJ6 RASL11A FYB1 AKR1C1 GMIP PITRM1 SLC12A8 ADRA2C HOXC9 OTULINL RNASEK SCML4 HARBI1 PLPP4 KCTD9 MVB12A RACGAP1 LAMA2 WWP2 HAND2 DEFB136 SH3BGRL2 OR7C2 DCX REC114 CYP2J2 RASAL3 RASGRP4 PCDHGC5 TNNT2 APBB1IP NRROS DAPK1 DPEP1 GHRH GALNT18 CD37 LY96 CDC42SE2 LIPA RUNX3 ZAR1 CASP6 ABCC11 OR11H1 DNAH14 GNG10 RIPK3 WAS ADAP1 SS18L1 FAR2 OBSCN OR4X1 ASB1 OR5D16 SLC12A2 GTF3C1 MAFK ESRRB FANCA UCP2 PLEK SELENOM OR2D3 TNFRSF21 MAP3K1 SVBP OR5B17 PPM1M MATK GSK3B PLCB2 ABHD6 PIK3AP1 TMSB10 IBSP PRC1 WDR19 PCNX4 IQGAP3 DMRT2 IL12RB1 MUC16 OR7G2 PDLIM2 H3C11 HMOX1 ARL10 GIMAP5 SULF2 NOAZFP OR9A2 ARL4C PLA2G7 PNLIP H1-6 CPA4 ZRANB1 WDR81 SLC18B1 GRINA DAPP1 EYA3 ZNF280A SLCO2B1 PSMB10 IL4I1 LRRC63 REEP4 SUCNR1 IL23R FMN1 SMG7 MTSS1 OR4C12 INF2 LIN28B GMNN IL7 GPR34 ST8SIA4 LTB4R SLPI GIMAP4 SPATA16 KCNN4 FAM9C TRPA1 MAPRE2 OR6C1 ARPC1B OR14I1 UGT1A1 MAS1 LRP2 CLEC10A ARIH1 ATP11C KNL1 INSR CTSL QKI ACKR1 UBTF BCL7A FPR1 TRPM2 CARD6 TBC1D10A CAPZA1 GSTA2 TNFSF15 VAMP2 RALGDS ANGPTL2 FCGR3A PLSCR1 SLC22A7 SH2D1B ARFRP1 PACSIN3 GNPTG GATA6 SLC1A2 CCDC138 ST18 CLDN10 LPAR1 GATA4 KNTC1 ITGAM H3C12 HACD1 CAPG PMFBP1 KIF20A TYROBP EPGN RAB5C RGS1 DES XKRX EAF2 PTGER2 RPL15 TIGD7 DSP ID2 ALPK1 H3C15 TADA1 DENND2D DAB2 PROK2 OS9 PPFIA2 IL2RA ASPM NRG4 STXBP2 AGBL2 CDC20 FCGR2A DYNC1LI1 DRAM1 MUCL1 CLDN7 HDLBP CARD10 ESYT3 TACSTD2 MCUB MYEF2 ZC3HAV1 DEFB131A HROB GBA1 H4C12 USP28 UBE2A INS-IGF2 ARL11 CDHR1 BRDT FOLR2 LY75 LMO2 HERC3 TRIM63 ARL5A ZMYND11 SLC25A36 OTUB2 SLCO6A1 RPTN GCK P4HA1 C5AR2 SORBS3 CDCA5 TSLIG3A MKNK1 GINS1 GAN CD72 IFI30 KBTBD12 TRMT112 ARSL IGFLR1 DEF6 RNFT2 HAO1 DFFA NUP210L LYPD4 HHEX SNTB2 DIAPH3 NCAPG LYN PIK3CG LOC400499 NETO1 NDC80 RNPEP RUBCNL AQP9 CXCR1 SCIN FTH1 ASF1B PLXNC1 ARHGEF26 UBXN11 LRRC47 OR13G1 TRIM59 H2AC13 RNF138 UPK1B TTLL6 LGSN CD5 DEFB104A ADAMTSL5 MCTP1 LHFPL5 GDF5 CASP5 SLC4A3 AFAP1L1 GP6 BTBD9 CD28 WIPI1 DOCK11 SMIM23 NEIL3 CFAP298 RBM10 LGALS9C RAC2 MOB4 DDIT4 FLRT3 LURAP1 ARHGAP17 MYOM3 MKRN2 SLCO1C1 SSX3 CD84 TREML1 ASPHD1 ZNF586 ANKDD1A TNFRSF17 ANKRD34B MEA1 H2AC8 FASTKD2 NEIL2 BTK TFG IFNA6 SPIDR TPD52 FNDC7 LCTL BCAP31 MAN2A1 CARD11 NUF2 ATG7 PCDHB2 MYL3 FERMT3 MELK ARHGAP18 ARHGDIB CDCP2 PSD4 CNOT11 SLC25A4 COL11A1 CCNA2 RGS10 NIPAL2 OXCT1 HS3ST2 KIF23 KYNU SUMF2 LGALS3 TALDO1 SLC16A1 OR7G3 GREM1 PPARGC1A HAVCR1 RNASE9 RAP1B PLCL1 TMPO CALHM5 COLEC10 SLC68A1 HAP1 ZNF229 CORO1A KCTD12 TBX15 PPM1N SLC37A2 TRIM43 LAMP1 NRGN PRAME PAGE4 FUCA1 LGMN PSTPIP1 RNF130 WWC3 MEX3B ATXN2 TTC7A LILRA1 CTSE ARHGAP30 SDS ACTN2 IGSF9B H2AC11 MR1 PSTPIP2 PCLAF TRIM21 TTC39C RIC3 EIF4ENIF1 PCDH7 RP2 MEP1B NABP1 PHACTR2 NLGN4X PEAK1 KIRREL3 FABP3 C16orf54 CFP TIGD6 CHTOP SNAPC4 FAM20A TASL ST8SIA3 NLRC4 YME1L1 TNNI3 EVC2 THEMIS2 RBPMS PTPN11 ZNF75A H2BC9 KRT19 CDC5L PAK3 CSF1R WDFY4 XCR1 C16orf46 ARRB2 OR14J1 OR2H1 SLC28A1 ETV1 IQGAP2 SPMIP4 KATNAL1 NOD2 TIGD4 MBTPS1 DEPDC1B NDUFAF4 GINS2 PDPK1 TMEM18 CD68 HCK RNASE6 PCDH15 PLAGL2 INPP5D H3C1 EVI2A STAB1 H3C2 TOX TMEM176B ZNF804A CDC25B SPAM1 ZP3 OR4C11 PDE6A CALML4 DPF2 CXCL16 GAPDH SGTA FOXM1 BLVRA ZC3H12D F13A1 PRKAA2 WIPF1 CD109 TMEM117 RICTOR MSLN PRAMEF12 NIPSNAP3B NUPR1 ZNF395 FAIM2 PLTP CLEC4E TGFB1 C20orf173 CALHM6 ZNF665 APOBEC3A LHFPL3 ACAP1 PDGFRA CR1 LGALS9B ZC3H8 PPP4R3C MACC1 KIF18A ATP10A FAM171A2 STOML1 UST MMP3 GALNT13 OR5K3 CD300C OR2A2 SLC66A2 CPM IBA57 MRC1 ST3GAL5 CLDN6 PIK3CD MYH15 CNOT12 IL18RAP SLC24A4 CCDC177 PKD1L3 SP100 WDR88 IL10RA ENO3 TFCP2L1 OXNAD1 NXPE2 PCED1A DSE A2M LY6E CLDN15 MAFB SACK1A RBP1 EIF2AK4 DMXL2 DOCK8 TP53BP1 RAB8A ABCA12 SDC3 URGCP TCIM TMEM35A GPR153 ANKH TNFRSF9 CDC45 TBXAS1 SLC6A5 RGMB RRM2 SKA1 OR6C3 RBFOX2 NEK6 ITGA4 NECAP2 EXOG PCMT1 DISC1 TAGLN OR5L2 ESRP1 SLAMF1 RPS6KA1 KEL PPP6R3 PHGDH PTPN18 MYO1B CYTH4 CEP55 SLC15A5 ECM1 C2 INSRR CNTROB RNF103 SLC7A7 MMP13 CNN2 GPHN FANCI PADI2 STON1 TP53I3 CIDEB CENPK TNFRSF14 CPA3 XKR5 CCDC181 HILPDA PRPS2 FILIP1 ZNF77 TMBIM4 PSMC1 UBE2G1 PLA2G2C HPD MICAL3 TIGD2 COX7B2 RAB42 EPS8 ADCY7 CNP OR13C2 PLAC9 SPATA31F1 NPL MARK1 HOXB2 AMELX H2AC21 RILPL2 BICDL1 C1orf210 ART3 RAB27A OR3A3 SYDE2 AP1G2 MMP24 DMD DIAPH2 HBEGF RIT2 ANKRD1 CTSS TEKT3 CABCOCO1 DAB2IP PLAA AKAP13 MS4A4A OR4D2 TYRP1 IRF8 CSTB CAP1 DCLRE1B VKORC1 CLEC4D GRB2 SGO1 ZMAT4 ST14 NTNG1 APOBEC4 ARFGEF3 HES6 NCF4 ZNF8 SLA TLR9 OR8G5 CAMK2B GPR65 UPK1A TERF2IP SENP2 EPB41L3 TPD52L3 USF1 FCGR1A PKP4 SPAG5 TRIM24 TXN SULT1A3 REXO2 TOP2A MAN2B1 TMC8 TSPAN18 OR10A3 VDAC2 PRKAR1A HLA-DOB NOX1 CLEC7A MSI1 IL18 LRRK1 LRRC25 SLAMF8 PLPBP B3GALT5 LAMB1 CHIT1 GPR160 ATL3 HOXC10 RBL1 TKT TP53AIP1 SLC11A2 CNPY3 ZFR FGB TBC1D16 A4GNT S100A11 MYRF KRTAP20-1 LST1 ABCD3 SIGIRR SLC39A11 NUMB PLAG1 ANKRD13D USP13 MTHFD2L OR2T11 ITGB1BP1 NAGA VAV1 GCNT4 ID4 FOXN2 OR8B2 ZFP36L2 ATP6V0D2 PDLIM3 HJURP NMRK1 SAMSN1 CIT OR10G2 GCA MC2R GLS2 DOCK10 LAIR1 EMILIN2 LGALS1 PGM5 TLR1 SRGN ARHGAP9 KRTCAP2 CSTA TPSAB1 PAPSS1 VNN2 CBR3 ADAMTS18 DNAH8 IFITM1 IDH3A HAS3 CENPI MMD TICRR MBOAT2 CFAP47 TBC1D9B PGA3 KRT5 TNFRSF1B DLGAP5 NUSAP1 PRRG4 RTKN2 LENEP MS4A12 TMOD3 GLIPR1 CRP SKAP2 IP6K3 OR5AS1 PSMB11 KCNH7 CUL4B ZNF385A GRAP ITGA6 ITGB1BP2 PKP2 TLR2 CST7 RAB39B PPP2R1A VAT1 CARHSP1 GNS ANLN PTPRO FBXL13 UBQLN3 IFI16 B4GALNT3 CDIN1 SP140 TDRD6 ACP5 CFAP251 TLR5 PTAFR ZNF672 CSF1 SLC35F4 PHLDB2 USP50 PLA2G12B CT83 SH3BP5 S100A1 STARD8 KCNQ2 CENPW PARVG SLC30A7 LY9 ZXDB KCNQ5 CADM1 SMCO3 SLC4A9 FAM174B CXCR2 ZNF217 ARHGEF38 CERS3 CMTM1 PPP1R9A MTUS1 RPA2 BMP2K TIPE2 RPL30 ZNF544 ADTRP ATP6V1D PTPN7 SEMA3B AVPI1 FBN2 VAC14 SMCP PLGLB2 MS4A6A LILRB5 EARS2 BBOX1 CYP2C9 PAX4 CD14 FSCN3 MYD88 CEP152 PLXND1 SLCO1B1 TESK2 MGAT4A PLEK2 PARP4 SYT9 LMTK2 DUSP26 ST8SIA2 MLKL POLR2B RC3H2 CFTR KLRC3 FBP1 LY86 H3C7 ZNF106 SDC4 TBC1D22A TUSC3 REG1A TMIE WNT8B NCKAP1L H3C3 MLIP TMEM200A IRX6 SNX29 H2BC14 ARAP1 AHR HS3ST5 AZI2 TLCD4 CCDC40 HOOK2 TIAM1 HSD11B1 SCARB2 TRIM64 GPR132 TRIM54 TBC1D8 RBFOX1 SLC9A7 PTGES H4C13 TDO2 ADAM28 OR5D18 FAM110A SIGLEC1 CIMAP1B TAP1 LPL DCAF4L2 GNAI2 BNC1 OR4K13 TMEM106A CA12 ST6GALNAC5 SLC37A4 CD9 SNX10 SREBF1 WBP1L LASP1 STAP1 RNASE1 CNIH3 NMI DCK BCAT1 OR1Q1 H4C6 RBM15 ANK3 SPINT2 DNMT3A BNIPL ASXL3 DTHD1 ACTC1 CDH2 B4GALNT2 DGKG SOCS7 MACF1 KIF14 RLN2 TMEM31 DNASE2B GRM2 SMIM21 NEBL HEPACAM2 LOXL3 TMPRSS6 CDS1 GNA15 SLC8B1 SNAI2 CTRL DEFB128 RAB27B GABARAPL1 LAPTM5 TOMM70 ARHGAP26 STK17B ADAMTS12 CYGB SIX1 PRKAB2 SLC29A3 EPHB6 LNX2 SVIL AJAP1 VAMP8 CACNA1C ACSM6 COTL1 MESD REG3A UBASH3A CFB PDLIM5 PRKCSH TCIRG1 TENM2 FGF9 MYBPC1 ACP3 ACE2 TEX11 PRKCD TBR1 DTL NEK2 BUB1B CLIC2 S100A4 CETP OR2W1 STIL SPIB HAS1 SHOX2 AHNAK2 HESX1 IKZF1 SLC31A2 CYB561A3 CFAP161 PACS1 CBX8 BAAT ALOX15B CCN5 PGA5 POU2AF2 HACD4 DOK1 FLVCR2 ATP2B2 SLC2A2 TYMS TGFBI DSC3 PLLP ERMN OR14A16 H3C10 AXDND1 MRGPRD XPNPEP2 KIAA1614 C1QA CAPN11 IRAK4 HCLS1 FKBP15 MEGF9 TANC1 YBX2 RSPO1 MSI2 SYT4 BTRC SKA3 PDLIM1 MSR1 ALPK2 LXN TCAP SLFN11 TCP10L KCNE3 ZCCHC18 GATAD2B BASP1 ZWILCH MAPK3 CD53 TMEM176A PRDM7 MOCOS SOBP OR6K6 AP1M2 ITGA9 RP9 OR10H2 PTGER4 RNF144B DOK2 MFGE8 HMMR SOAT1 TSPO DOCK2 ELN TMEM150B FAAP24 DDIAS SLC16A10 APAF1 CYBA CETN1 ACRBP MGAT5 SYNM KHK SATB2 CRNN REDIC1 APOBEC3B C1QTNF6 ADCK2 EDDM3A ATP8B4 SLC6A13 CD1D MAP3K4 AKR1A1 CCSER2 STAM CMTM6 ZKSCAN2 TRIM38 CAMKK2 IRX5 GGT7 FMNL1 ACVR2B NPHS1 CD33 FLG2 FLI1 CXorf65 CPA5 C1QB GPR22 OR2AG2 ENDOU TMEM95 PGRMC1 ZNF124 CHST15 WWC2 KIF11 PLA1A TRPM8 COX6A2 SYNPO2L NEU3 H3C8 LGR5 ZNF827 CTAGE15 CDK1 KIFBP CTAGE6 STAT6 TMEM79 CDH13 POLR3B SERPINB10 CPNE2 OR5A1 FLNA RPE65 FCGR2B IGSF22 KIRREL1 C5AR1 POTEC SMIM43 MYL2 MRGPRG CCDC87 DNAJC5B ISCA2 SPIC AQP10 ZNF112 BDNF VASH2 PLB1 OR8H2 SP110 ANKRD22 OR7A5 KIF4A PSEN1 MFN2 MED12L TIMD4 CYRIA PADI6 ALS2 BPIFB1 C9orf152 CEP128 CXCL13 MARVELD1 CLCN6 CTDSP2 ACOT12 VTN OIP5 CYP2S1 ITLN1 DEFB134 ASS1 NARS1 GAPT UBD SPNS3 SIRPB2 PLK1 VNN1 LRRN4 RESP18 ADAM18 SLC15A3 DPYD FHAD1 RNF166 UQCC4 TMEM243 HSF5 OR14A2 DNAJC18 CYBB AOAH CSF2RB EIF3A IQGAP1 SELPLG TGM1 HPSE SLC17A6 ZNF581 HPGD SH3TC1 IKBKE ASH1L SCG5 PDC IRF5 KIAA0319 PARPBP PDE4DIP PTEN OR4K2 SIGLEC6 LPAR6 UBE2E2 SPATA45 TIMP3 OR2L3 C10orf62 OR4F17 CENPF SLC27A3 MAPK13 MTPAP DUSP10 APOC1 CTSC ZNF507 RNF135 GSG1L CMTM3 TSPYL4 NR6A1 GUSB TMC2 PCDHB3 SNX5 RBM28 CCDC196 ARRDC2 LILRB1 COL23A1 HSPA9 DENND1C CD300LF PIK3R5 KRTAP5-2 ARHGAP45 ADAMTS2 CLEC14A BZW2 SPTLC2 TGFBR2 DOK7 ALPK3 CASP4 GLB1 FBXO31 SQOR HCST OR56A5 VLDLR MASTL VWA3B GUCY2C ANKRD17 MYO5A RBM46 KRTAP9-1 AKAP5 STAR CLCN3 BMF RASSF2 CGN GIMAP2 PYDC2 DNAH12 IGSF6 CRYBB1 H1-3 GIGYF1 DAPK2 DNAJC21 ZSWIM1 GALNT3 IRGQ GPR20 LIX1 MPZ ADGRG6 TAS2R1 OR8B4 MYOZ2 SIRPB1 STEEP1 MXD1 ZNF454 MAP3K8 CCNB2 SLC39A12 GTSE1 HLX RAB18 CD1A ZSCAN20 BRIP1 UNC45B FBXO21 CD86 PLBD2 GNG3 NDUFAF7 PRKX OR5C1 CLEC6A SLC28A3 BCL9 NUAK2 SASH3 NPC2 NFE2L3 AKR1E2 CMTM7 CCL18 CDH3 MOV10 RETREG2 RAB8B POTEB NME8 MMP14 OR8B12 SYK GOLGA4 BTBD16 P2RX4 TYW3 SORBS1 AKAP6 NAALADL1 CST11 DYDC1 TTN AMPD3 STKLD1 CD52 EXD1 A2ML1 RCAN2 TMEM156 IFI35 RNF125 HOMER1 GPR183 GIPR RAB34 TREM2 GABRA4 OR2A12 DDI1 ADAM8 TEX55 NUAK1 CD4 ALOX5 CKM CD300A RNF150 MMP12 TNNC1 PIM2 CEP70 LGALSL NAGLU COXFA4L3 KRTAP4-5 PFKFB4 GFM1 DTX3L IGSF21 RUFY1 RABEP1 HTR5A CDH1 DNASE2 H2BC13 LCP1 KCNK10 UNC93B1 CASP10 MGAM HELLS ALOX15 CALCRL FAM135B PTCHD1 NCF2 SPC25 CRTAM SMARCD2 SELL MT1F SRI CASTOR1 GMFG ATXN7L2 OLFML2B ZWINT CSRP1 KRT75 BMERB1 ULK4 TRPV4 OR4F6 ARHGAP11A MMP7 FFAR2 ZBED5 NLK KIFC1 POTED ACTL7A OR6C6 UBN2 FAM111B OR51F2 H3C4 SFT2D2 CPEB4 C1QC ANKRD18A PTPN6 OR4A16 TTYH3 HABP4 SCGB3A1 CD180 ELMO1 TMEM154 XRCC1 VMO1 PLA2G4A PKHD1L1 FABP5 SPACDR TSC22D3 CACNB3 PGD FPR3 EYA4 CNTN6 BRICD5 RNH1 ADPGK RAB31 ANXA8L1 GLMP CLDN1 MTFR2 CYTH1 IL15 TIGIT NOVA1 TMEM123 SPIRE1 IL10RB ERICH5 CDKN2A ZNF860 SPI1 OR52B2 C12orf60 CLSTN3 LAX1 RPL3 CLEC12A SLC26A8 SH3BP1 HPSE2 CPB1 ELOVL7 H3C13 ANXA8 PIP5K1A S100A8 SPATA12 IFNGR2 OR4C3 OR2B2 MYO7A GRIA2 IRX3 INSL5 STMN2 BIRC3 NUP42 SHTN1 C5orf22 RCBTB1 GCNT1 FCER1G SLC34A2 LILRB4 CTBS CXADR TMEM38B DEFB130A GPR108 SERPINA1 CT55 USP25 SRD5A2 PTPN22 CYP3A4 CELA3A LCE3D OR5A2 GPX1 PYCARD METTL8 EMX2 RENBP CUX1 RAB13 FAS LILRB2 OR51E2 CORO1B FGD3 CD40 MPZL2 AGR3 TTLL13 BTNL2 PLEKHO2 LGI2 MIP ARHGAP11B ESCO2 HIGD1A CTSH ITGB2 BLVRB SNX6 TCF19 APOOL CCL19 MFSD1 KIF5A FCGR2C SNED1 SPINT1 TRPM1 EMSY HGSNAT ARHGEF2 HORMAD1 APOE OSBPL6 UBAP2L PGLS KRT3 CLEC2B PAM GAS2L3 CD200R1 ROR2 OR4S1 PPT1 C1orf21 NTAN1 KLK11 ALCAM PKDREJ CASP8 MEI1 ACTG2 ABCB5 DCSTAMP TMEM45A IL13RA1 BACC1 ADAMDEC1 RGS18 RIN3 HOXA9 CDKN2C ACTL8 H4C16 SVOPL ZNF587 ADCY10 H2BC21 MYL11 ABHD3 ACP2 NLGN1 OSBPL5 C22orf31 ZNF732 OR4F15 TLR4 TNR SRGAP2 PTK2B PROX2 RBM47 PKIA RUMY4 DNAJB7 TLR8 HS1BP3 ESRRG HENMT1 SLC26A3 KIAA0513 CGAS CLEC4G MYBPC3 ATP6V1A BSCL2 EMB KLHL6 SLC35H1 NUDT5 PTPRC MAST4 ADAP2 H1-5 FSTL1
